Paper: PMC7343876
Source: Rummagene, which extracts columns of genes from supplementary tables. Genes are given as human symbols even where the study used another organism, and not in the table's order.

Column: 41598_2020_Article_67792.nxml--Gene
Caption: sequenced as previously described11. Primers and condition of each PCR are provided in Table **4**  Sequences of primers and PCR conditionRPGRIP1GUCY2DRPE65IQCB1CRYBA1CRB1CDHR1C8ORF37C2ORF71ABCA4NMNAT1PRPH2FAM161ACNGB1EYSBBS5CNGA3CNGB3TRPM1
Genes (16): ABCA4, BBS5, CDHR1, CNGA3, CNGB1, CNGB3, CRB1, EYS, FAM161A, GUCY2D, IQCB1, NMNAT1, PRPH2, RPE65, RPGRIP1, TRPM1

Column: 41598_2020_Article_67792.nxml--Phenotype
Genes (5): BLOC1S3, F11, F2, F3, F9

Column: 41598_2020_Article_67792.nxml--Genes
Genes (17): ABCA4, BBS5, CDHR1, CNGA3, CNGB1, CNGB3, CRB1, CRYBA1, EYS, FAM161A, GUCY2D, IQCB1, NMNAT1, PRPH2, RPE65, RPGRIP1, TRPM1
